Paper: PMC10287724 (part 3 of 4)
Gene lists read by software from the paper's tables and supplementary files (Rummagene). Names were converted to human gene symbols, whatever the organism studied; row order is not kept.

Column: 41467_2023_39439_MOESM4_ESM.xlsx-Group_S2-VS-S6_DE_significant-GeneSymbol
Caption: To identify Wnt target genes regulated by LDB**1**  Supplementary Data 1
Genes (2444): FOXP2, IKZF2, KLHL13, CNKSR2, CNTN1, PSTPIP2, PFKFB4, TSPAN7, NEMP2, ARRDC2, GPX8, FAAH2, CEBPA, ERCC4, LYPD1, RPS10-NUDT3, SPMIP4, IDS, SRRM3, BUD23, STN1, SLC29A4, OLFM2, CSAG1, ANKRD63, IFT38, PBX1, SDHAF1, LY6K, SRPK2, HMGA1, SNX30, PODXL2, DEPP1, IAH1, DDX3X, SUCLG1, OSBPL1A, NPC1, OPN3, HSPB1, RASL10A, MEI4, EIF5A2, EIF3K, NDUFB4, B3GALT1, CHM, ZCCHC17, PDPK1, PHOSPHO1, H2AZ2, TRIM56, MID1, TRIB2, ASTN1, TMEM225B, DGUOK, ZDHHC11, PAQR7, TSPAN13, CAMKV, CRYM, RAP1GAP, ETS2, FANCL, TBC1D4, ZFR2, GABRR1, KCTD7, CLDN15, ZNF254, NR4A1, LGALS9, KCNV2, ABCA3, PRTG, DIO2, SHMT1, RELL2, DMKN, NOVA2, PRKCE, CPEB1, COL4A4, CRYBG3, PPP1CB, VAMP2, COL2A1, TSHZ2, SLC25A5, ELL3, SBK1, ISG20, GASK1B, SULT2A1, ESPNL, RNPS1, ZNF746, ASIC3, TSPYL2, PRR35, ZCCHC12, SENP2, SLC27A5, DBNL, DKK1, NR5A1, GHR, DOK1, CD14, ZNF862, PLPPR3, OSBPL7, TLX2, SULT1A1, FUZ, BLOC1S4, TOGARAM1, R3HCC1, B4GALT6, KRTCAP2, SNRPD2, KRCC1, AMMECR1, ACTR3B, HLA-DQB1, PHEX, PPFIA2, TLL1, E4F1, FAM20A, PLXNA3, PCDH9, PFN2, DSC2, PTPRK, CDKN2C, ADAMTS7, UBL4A, PPM1F, CCND1, RAB30, NOD1, DNAJB9, WIPF3, DUSP12, PPP1R9A, LMOD1, NDUFB2, GREM2, DRP2, MAGEA2, UBXN11, UBALD1, MED29, SLC12A5, GDI1, TMT1B, TIGD7, USP51, MRPL53, ZNF599, KLHL41, UQCC4, MAP2K4, TRAIP, CHSY3, RFX2, GTF2IRD1, COL19A1, CYCS, SETBP1, DTNA, HOXB5, SYTL5, RPL22L1, DNASE1, AGAP5, PLPPR4, RAB3C, KCNC4, ASXL3, MYD88, CASP2, C6orf141, ARHGDIG, SPON1, ERAP2, HOXB3, AP2S1, UBR7, ESYT2, DOK6, PHF21B, FHOD3, ITPRIPL2, CLGN, TASP1, BPGM, PRDM13, SPSB3, CLOCK, RHOQ, LSM8, COPG1, SNX10, TMEM64, RAB11FIP4, PCDHGA7, ID1, RPS16, TES, APCDD1, CETN2, DMC1, SLC25A24, EOGT, PRTFDC1, GALNT12, SLC35G2, HOXA11, H1-2, MAL2, CAND2, CAMK2G, ZIK1, EFNA1, LSR, FOXC1, ETV1, PPP2R5B, CPE, MAGEA6, H4C8, CHST7, STRADB, ASNS, LRP2BP, NPTX2, SHISA8, LRRC20, BTNL9, ABCC9, SANBR, PDZD4, FNDC4, PUS7, ZMYND11, ANK1, SAT1, PWWP2B, ARSJ, SPEN, BRINP3, PCDH18, EYA1, COMMD2, ENHO, SBSN, ZNF165, TNNT1, ACTB, ARL4C, CTSZ, PPP1R14A, BNIPL, IRF7, TENM4, NCKAP5, LENG8, FAT3, ZNF672, AKAP13, DNM3, BRSK2, CTSC, KIF17, PKIB, KCNQ2, CAPG, TBC1D30, BAHCC1, AGMAT, SLC44A2, ELMOD3, ZIC2, NT5C1A, TMEM108, SOX21, MPC2, SCAND3, SH3PXD2B, USP37, PELI3, ZNF605, PRR14, SLC68A1, SLC44A5, TTLL11, NRXN1, ABCC2, LMO3, SPAG1, HOXB6, GNGT1, UVRAG, UBN1, TGS1, C1GALT1C1L, SH3GL3, FAM50A, ZNF595, RAB3D, KIFAP3, CDKL2, PRKAR2B, GPC5, SHLD3, DDR2, PRKCH, PIK3C2B, TFDP2, FREM2, ANKMY1, GPR50, SLC35D4, HS1BP3, DZIP1L, FAM124A, NECAB1, SP8, KRT8, CLEC16A, CELSR3, CDKL1, FAM241A, PLP2, CSMD3, METTL8, KLHDC3, NKX2-4, SYPL1, THEM4, DHRS13, SLC50A1, PNMA3, ZBTB21, NBL1, TACC2, ADAMTS1, OTUD4, ZNF331, ACAN, GEM, ZNF146, NDUFA1, PLPPR5, KIAA0040, SPAG9, TRERF1, ZSCAN30, ATXN1, BEX5, RGS17, RAB11FIP1, GLB1L3, RGMA, PDLIM2, CMIP, SMARCD3, VGF, DMRTA1, KCNT2, KLHL15, BAIAP3, PPM1G, PGM1, CLN5, CTNNA3, ITGB1BP1, FOSL1, ATG4A, SOX5, PXYLP1, PANX1, DCAF4, GDAP1, SLC6A4, RFC4, ZNF841, PSMA2, DYNC2I1, KMT2E, IGDCC3, NBPF9, MAFA, WDR72, USP53, CILP2, SNCA, CD24, ADGRA3, ZBTB8B, IL20RB, STEAP1, DNAAF10, ZNF503, STOM, CDH18, GABRE, ZRANB3, PAX2, PON2, SYDE1, GARS1, FIZ1, GLTP, ATP8B1, TMUB1, RIN2, JMJD1C, MGAT3, ADAMTSL3, STEAP2, ZNF597, NPR2, RTN1, MAP3K1, FRK, SLC8A1, EFHD1, FGF12, FCGRT, TDRD12, MYO5C, PAXIP1, AP2A1, INSYN2B, DLX6, PTN, FAM114A1, TMEM100, DISP2, PGM2L1, MAOA, ROCK1, STMP1, KCNH4, ADGRG6, KIAA1549L, ZBTB1, ERI1, EARS2, CACNA1D, EZH2, CCDC136, DMBX1, GP1BB, EDA2R, STAT6, PMP22, IL1RAP, HAGH, CLIP4, ARAP2, FBXL8, GPC1, SATB2, SYT2, IFT140, ACBD4, SERINC5, C7orf25, SMAD7, LSM5, RPL39L, KCNH3, EVA1A, CBS, CALM2, OXR1, ESR2, RGS4, PACRGL, H2BC12, SSR3, NFU1, KCNE2, CSTF2, STAC2, AGAP3, KIT, S100A13, GNAI1, KCNK2, STC1, ZNF382, LPAR6, HOMER3, LGR5, GGT1, LGI2, HES7, ASAP2, KDELR2, TSPAN6, SOX9, HEATR5A, NCBP2L, ASS1, KMT5C, ID4, GRB10, LIMK1, THAP9, FUT4, RICTOR, ZNF33A, TGDS, MCTP1, TSPAN33, BMPER, NSMCE4A, CD58, NEFL, ALG1, PLPPR2, TRPA1, BCOR, ZNHIT2, ACTL8, ERF, CPLX1, ANKRD34B, NFXL1, ZNF71, MEPCE, PALB2, GYG2, FLCN, SCARA3, SCN8A, APH1A, OTOG, NRCAM, SGK1, MRPL33, PLAAT1, NUMBL, DACH2, SQSTM1, GAP43, LSAMP, DCHS1, ARC, KCNB2, CABLES2, CMTM1, TCIRG1, MYO7A, TRPM6, TSEN15, MOK, PPP1R14C, HMOX1, MINDY1, PLXND1, PTBP2, LRCH2, KLK14, KLHL3, ZFP1, FAM111B, B3GAT2, ARMCX3, TMEM120A, LOC400499, RUNX3, STAG1, ADAM12, NPPC, SCAMP4, BTG3, HDAC11, TUBB4A, ANXA1, C1S, TOX3, UTF1, HSD17B11, PLEKHF1, RND3, DMPK, MARVELD2, WNT3A, STAC, CA8, SNAI2, WNT5B, SSBP1, NOS2, LIN7A, TRIM21, ZNF397, MYO5B, RIBC2, ULBP2, AGMO, SAMD4B, ZNF701, IFI30, GPR85, RBMX2, DEDD, POU4F1, PAPLN, GABRB3, REXO4, HOXA5, NAMPT, NAGK, GAS1, SMPDL3A, SYNE1, TPPP3, PREX1, DNAJB6, PANX2, SCUBE3, RNF19A, RPIA, JAKMIP1, TMEM178B, S1PR5, CHD5, TMEM145, CDH26, CCDC61, DDIT4, MPP2, CNTRL, MAP3K10, BNC1, DUSP5, COMMD6, BCL7B, COL6A5, CCDC9B, GLI2, FAM43A, RASEF, NPL, SOSTDC1, COL3A1, TMEM160, DACT1, MAGEA10, FRMD4B, PAFAH1B3, COL14A1, ZNF292, DAB1, IRX4, DECR1, ZNF692, COL5A2, SMYD3, QRFPR, SOWAHA, DLL4, ACE2, IRS2, FEZ2, HAPLN3, CDYL2, IGSF1, PROCR, ZNF526, MAGI2, OSGIN2, ZNF813, ADAP1, H2AX, SEMA3D, NRG2, SERPINE3, TMEM81, VIM, COA1, TCAF1, RASSF9, ARHGAP9, PRRX2, CNOT3, YIF1B, SELENOM, MAGEA2B, ZNF341, TMEM106C, NKAIN1, KCNH5, FLI1, C5, TUBG2, CASKIN1, KLF4, NEGR1, FAM3A, RNF138, SYNRG, HS3ST3A1, SSX2IP, CPS1, LLGL2, LRRIQ3, GRINA, ANOS1, CYREN, BOLA1, LHX8, GADD45A, SCIN, VBP1, ADPRHL1, EEF1D, ZNF3, FERMT1, ZNF267, SELENOI, TCEAL4, CCZ1, H6PD, ZSCAN12, ACE, JPH3, ARL17A, OLFML3, GNG4, KLF12, ADAMTS5, PEX5L, SLC39A6, SEC61G, SLC16A2, CALD1, BTF3L4, PRP4K, ITGA8, RLF, ENC1, DUSP16, TPRA1, EXOSC6, AMOTL2, NEXN, RBM33, LUM, MEIOC, GCLM, ZNF576, FAN1, ZNF772, FAM78A, XK, ZNF496, GLI1, GARIN5A, ZNF695, TIGD1, GTF3A, LONRF3, SLC2A13, RYR2, ZNF334, PDE1B, CEP152, PXDC1, MARK4, NAT14, OTULINL, SERPINI1, FAM43B, CCP110, C16orf95, REST, TMOD4, SVEP1, TEAD2, ZNF398, LGALS3, PDE9A, CXorf58, SHOX2, KCNAB1, MAF, CLIP2, ALDH1A3, LAGE3, AGBL5, NAV2, BCL6, SMTNL2, POU3F3, E2F2, ST6GALNAC4, SLC2A10, IMMT, ZNF426, KDELR1, GUSB, CA2, SPAG4, MAT2A, CERS1, KRT222, UBE2L6, SPARC, ZNF721, CMYA5, SLC35B4, PRRT4, BORA, ZNF786, BMP6, NXPH2, NDRG4, MOCOS, FOSL2, TMEM68, SPC24, KIF3C, NHSL3, DRAM1, COTL1, SPR, NKX1-2, DPP4, PDE3A, CHST12, RAB9B, CACNG8, ZFP82, ZNF28, LRRC8E, RPRD1A, C11orf96, FAM117B, HK2, ST6GALNAC3, ADAP2, CHMP4C, ACP4, GABRD, AKNA, PDE10A, ABLIM3, ARHGAP11A, SLC66A3, NELL2, MDH2, FAM216A, ARFGEF3, VSNL1, PCYT1B, CCR6, ZNF726, JPT2, AGK, DNAJB2, RASA4, SLAIN1, GPHRB, ZNF669, PDIA4, BLVRA, ATXN3, MTCH1, UBE2H, PROK1, WFS1, MGME1, SOX8, MPZ, SHROOM2, EBF2, NAPA, BEND6, PRKCB, FBN1, SNCB, OTX1, MAPK4, RNASEH1, GGCT, INHBE, ZCWPW1, CES3, MRPL28, DNAAF3, GNAO1, TCIM, SCN3B, IKZF3, EPSTI1, SH3BGR, HPCAL1, PPFIA4, ELOA, APC, LRATD1, MAP3K5, ACSM3, PPM1J, SYT3, INO80B, FBXL7, CCND2, CR2, VASN, HPS3, RBM24, ZNF212, GNG5, CR1L, SLC12A8, COL12A1, SHF, KLF13, PRNP, CARHSP1, NUB1, NPNT, WIPF1, H3C10, ASTN2, BCL11B, MBP, COXFA4, CLDN12, LRRC39, B3GNT2, GNAL, KIAA1328, CAPN5, LIN28B, ISM2, PCED1A, APH1B, ODAD3, PPP1R12C, NETO2, PRSS12, ANKRD29, NIPAL1, LIF, ATF7IP2, RB1CC1, SLC5A12, IPMK, ACHE, ITPR3, SAMD11, C2CD4A, ISY1, KIF21B, VAV1, SMG9, TMEM14A, ID3, NCAM2, FNDC1, RNF187, TRAP1, SPTB, GPAT2, EMD, XRCC1, ARMCX6, SLC2A3, DUSP4, UBE2S, ICOSLG, HERC2, TMSB10, NID1, WTIP, ISOC2, EFHD2, SSUH2, EDIL3, SPHK1, CROT, FZD8, BMP2, HIP1, MTSS1, RBP7, DAPK2, ZNF428, EPPK1, TRO, EPHA8, ZFPM2, PKP3, SSR4, SCCPDH, MMP24OS, MAGEA12, GLT8D2, TCF7L1, TOPORS, FSCN2, E2F3, HLA-A, ZNF530, STAC3, SRARP, APOBEC3G, IGSF10, RNF152, RAP2B, SNX29, PKIA, DUSP2, CLU, EOMES, PITPNM1, RNF216, CCKBR, TMEM54, MEIS1, ERLEC1, CWC25, SERPINF1, JUN, KBTBD8, ZNF793, ZNF792, NOMO3, JPH1, SLC38A2, MYC, MAP2K6, RASSF4, DKK2, LUZP1, TERT, C21orf91, RIPK4, TRIM24, CHPF2, GNAI2, SLIT3, TSLIG3A, NFKBIE, SPEG, HDGF, CA13, FAM234A, CKMT1B, LTBP1, HIBADH, GNG13, ZNF865, MSH2, MORC3, CNOT6L, TRIB3, SNRPD1, NREP, FNDC5, FBXO41, GAGE2A, TMEM200C, KCNAB3, NME3, GNA12, CUL1, APOBEC3B, BRSK1, H1-10, LGALSL, CAMKK1, ADM5, MRPS12, RIOX1, JUND, LAMB2, NPHP4, NIPAL2, PHC2, S100A10, LCP1, PAK3, SULT4A1, CHCHD3, MET, RELB, HIPK3, SSR2, HSPB8, BBOF1, TMSB15B, FRMPD3, LRRC37A3, PDK4, IGFBP5, RNF32, ZNF724, VAV3, CPNE1, PTGDR2, LOXL1, PIK3IP1, PIGF, PUS10, COPB2, UNC5C, PROSER3, PRKAG2, CYP1A1, MIER2, ZNF285, SLC30A10, ADAMTS15, GLI3, NXT2, CPPED1, SLC4A3, RAB9A, PRKACB, IFI35, DES, ETNK2, GMEB1, FUT9, PARD6A, KRTAP19-1, PDXDC1, B4GALNT1, RTN4RL1, MMGT1, MCTS1, NGFR, ASL, MAMSTR, TBXAS1, LDOC1, PCCB, RBM26, FBXL14, PNMA6A, TENM1, GALK2, IFI44L, MYPOP, SLC10A5, THNSL1, HOXB8, RAB6B, PIAS3, PHTF2, NPIPB8, ZNF263, DSG2, MCFD2, WDR24, CHRM3, AQP4, GPALPP1, ANXA9, USF1, CITED1, GLA, TRAPPC8, RXRG, NOX1, SOX15, SEPTIN5, CYB561D1, KIAA1549, FBXO44, DTX3L, TDRD5, ATP2B4, TTC39C, MB21D2, TMEM106B, EID2B, SH2D3C, GREB1L, RANBP3L, ETS1, IRGQ, ANKRD34A, ENTREP1, COX17, SLC4A11, IFT46, IGSF9, PDLIM3, ZNF549, PRADC1, KRABD3, NME9, CRABP2, APBB3, DUXB, SPACA6, CPNE7, ERGIC1, AKAP19, WWP1, PRR19, SSBP3, BCAM, TAF11, ERCC1, CC2D2B, SMIM10, ZIC5, COL21A1, ANKS3, AGBL3, PCDH1, CTDSPL, TRIM38, KCTD15, MBLAC1, FRS3, GRK5, CSAG3, MAGEA1, SLC2A12, TEX261, PLD5, NUCB1, KCNC1, BCHE, CEP128, SEMA4F, EN2, SARS1, TLE5, B3GALNT1, GOLGA6L9, NMRK1, ABHD5, C11orf68, NPM2, FH, RUNX1, MAOB, TIAM1, CXCL8, PDE1A, RASAL1, TNFRSF12A, ZFP36, HLA-B, GRAMD1A, GYG1, LUC7L2, TSHZ1, NEBL, PIBF1, FAM171A2, NME1-NME2, JADE2, IGFBP4, DIRAS1, SELENOW, NBPF11, CHST8, ZBTB8A, DBP, C2CD4B, EMID1, HOXD11, OSBPL3, AJUBA, GPAT3, IKBKG, YKT6, RPN1, PMAIP1, PCLO, SYNGR3, PRPS1, GAS6, ERBB3, NHLH2, IFITM1, UBE3C, RTN2, FMN2, RAB38, MMP13, HHIP, RORB, OSTN, SFN, BPNT2, CCDC80, ARMC3, LOC728392, INKA2, DPYSL4, GSTM2, FAM131B, PHACTR3, SEMA3A, BHLHA15, CHRNA3, GNA14, CXCL12, MSC, CPNE9, OPRD1, CCDC89, RTL8C, TMEM18, ADAM15, HAUS7, ATP5IF1, IGIP, HOXA10, RPL10, PARP8, LGI4, MAGEH1, INA, VANGL2, SCAMP5, MAPRE2, ATF6B, CLDN1, UBE2A, PABIR2, ADCY1, ZSCAN25, SOCS2, ZNF275, IRS4, PRKG2, OXCT2, ETFB, ZNF608, SLC26A7, BRD2, FOS, ADD2, VEGFC, LAMP2, PPP5C, PHF20, SUMF1, H2BC11, TNFRSF10D, LOC102724813, DPH3, DMXL2, SMIM3, PTGR1, KHDRBS3, DRAXIN, UBE2W, ZNF385A, RBBP8, HSF4, INSYN2A, EXOC6B, STXBP5L, TMEM198, ZBTB10, WDR76, PTCHD1, SLC6A11, ZC3HAV1L, DNAJC2, DMAC2, DDIAS, ST6GAL1, CKMT1A, ABCB4, TLE4, IRF3, CEP15, RIOK1, PLCL1, JUNB, FZD10, ZNF567, NCS1, COG5, JMY, RNF182, NEURL1, ZNF385B, SLC7A11, RBBP9, SPRY2, KLHDC9, ABHD8, GNG2, MFSD1, NR2E1, HMCN1, ENPP2, ZBTB40, ZNF76, ARHGEF1, ABCF2, BLVRB, LBHD1, DVL3, AAK1, SPAG16, DENND2A, RBM43, RNF144A, LEMD2, RFX6, PRR14L, SEC61A1, CACNA1B, ATG14, SLC16A7, HRK, MAGEA3, HERC5, TMCC2, GIGYF1, BRWD1, RIPK1, RAB31, GABBR2, PCDHGC3, FGD4, TTC14, PGGHG, RRN3, FGF17, MAP1A, OPHN1, GNAZ, FGD1, THSD7A, FBXL3, GTF2IRD2B, LAMA2, KIF26B, WDR77, GDF7, MPZL2, GOLGA8K, ARHGEF40, LMBR1, HOXB2, FASTK, OAS3, EXPH5, LRP6, GPR37, FAM162A, RNF144B, LHX6, ADAT3, PDGFD, COQ8B, RBBP6, PLK2, PNMA8A, CD82, PSMD8, COL9A2, RESF1, ANKRD12, INO80C, BNIP3, MAN2A1, CDKN2B, PARP3, SLC4A2, FAM110A, FKBP1B, RNF166, RASSF5, NCAPG2, WBP1, ADPRH, C12orf56, C2orf68, GTSF1, STARD8, TTYH2, TXLNG, CRAMP1, KCNH2, SLC9A9, DLG5, TMEM44, DDN, LOC107987042, MIXL1, BZW2, ERICH2, ACAD9, SNX19, SERPINE2, TEC, AVIL, DPYSL2, PRRX1, MAPDA, NACAD, CSRNP1, PRSS35, ZNF579, LOC102724159, DYNC2I2, ABCB8, TMLHE, CABP1, CROCC, HES4, CYB5D2, FZD6, UNC119B, LRATD2, CENPI, BDKRB2, ZNF185, TMSB4X, NMNAT1, ZKSCAN1, RAB11FIP2, RDH10, SLC13A4, GPD1, ANKEF1, DDIT4L, RHBDD2, MRTFB, TCEANC, MLLT11, ZNF540, LGALS3BP, SLC46A3, HLA-DRB1, NFASC, JAKMIP3, CAPN15, CD200R1, TCF24, SLC44A3, PLEKHA4, MSS51, ADGRB2, RTCA, ZNF544, PAX6, ZFAND2A, RTL8A, ADGRG2, ASB12, ACP1, ZNF419, THEMIS2, CUX1, LAMTOR5, SPIN2B, CRMP1, CRACD, SDC3, WNT7B, SMTN, CCZ1B, RAB3B, ARHGAP21, USP42, SOX2, AOC3, PGBD5, SFRP1, TBC1D9, ARNT2, IQCB1, GABRA2, ZNF429, GSTK1, NDRG1, GJB7, STK39, MEGF10, ISYNA1, GSTM3, KLF6, EEPD1, ZNF777, ESCO1, HOXB4, NKX2-2, ATXN7L1, SLC1A4, STOX2, ARF5, ELFN1, PTGIS, MGST3, MAPK8IP2, KCMF1, WDR81, RPA3, ZNF853, STUB1, PTPRZ1, BARX1, PARVG, GRIN2C, GAREM1, STMN3, SMPD1, PPTC7, FABP3, CA14, COA7, SHROOM1, LTBR, PAGE5, DSC3, ARPC4, NPAT, SRRM2, PEX19, ATP6AP1, DLX2, SPTBN4, LTBP3, FLRT2, KIRREL1, RMI2, FOXRED2, DNAJC15, PSMG3, ZNF467, CPT1C, RGMB, GAS2L3, PDIA5, URI1, MYH14, PHACTR1, RAB7B, ADAMTS18, PHGDH, RORA, MTPAP, EPB41L4A, CRACR2B, PNPLA8, FOXC2, SERPING1, ARMCX2, TSSK6, KANK1, PPARG, CERS4, SLC4A5, SF3B6, FOLH1, DLG3, ZNF878, EGLN2, DTX3, ZBTB38, RPP40, WDR91, DNAJA3, ADCK2, MYADM, CD99L2, CXXC4, TFB2M, ZNF775, KLF8, ETAA1, ZNF566, ACSF2, BLTP3B, PTGES, HCN2, RASL10B, RFXANK, MAP7D3, ZFYVE21, ALDH1A1, DMTF1, POU2F2, GUCY1A2, FRMPD4, CDIP1, ENPEP, BAMBI, GNG7, SGTB, SDSL, TMEM60, ABHD3, CYP26A1, PDIA2, RHEB, SPINT1, RASA4B, FMO5, ATRAID, VIP, TMEM205, NOM1, MRAP2, AGTR1, PCYOX1, SYTL4, CNRIP1, GPM6A, MICA, THAP2, ISM1, TBC1D24, PLPP7, LCAT, HIPK2, SDCBP, NPTX1, DOCK8, KCNV1, METAP1D, DNAJC19, WDR90, EML6, RPRML, LMTK1, PLAUR, P3H2, VOPP1, VAMP4, EVI5L, PHLPP2, GSTO2, OR51E2, REEP1, KCND2, HDAC9, TRHDE, FAM13C, DPYD, CHAC1, ITPKB, NLGN1, ACOT8, LMO7, EEF1A2, B3GALT6, AUTS2, UBE2QL1, MDFIC, SHISA3, FRMD1, MCAM, PLAT, DGKE, ZNF529, HILPDA, PPP3R1, GRTP1, KIF1A, RAB39B, SAMD4A, FRMD3, AMIGO1, CSNK1E, TAF6, MIDN, TRIM8, SLC35F6, INSM1, SHROOM3, PCDH19, ATP6V1F, ADGRA2, CD83, CBR3, RASGEF1A, BEX1, SND1, PGPEP1, STARD3NL, NPIPB3, BEND4, SMARCA1, NUBP1, RBFOX3, CCDC8, YWHAQ, TMEM132E, CDCA7L, SEMA3E, SH3YL1, UTP4, IFT56, STX1A, TCEAL9, MME, ZNF282, GBE1, KCNC3, LRP2, UCP3, FBXO48, PREX2, FZD5, ACTR3C, DPY19L3, FPGT, OCRL, DACT3, C2orf69, NDFIP2, ZNF814, TBC1D32, POR, COL5A1, OST4, CDHR2, EFCAB10, SHTN1, DCUN1D3, CT55, CDK5, CPSF3, C1orf54, CDA, MAML2, SV2A, ZSWIM5, MTCL3, LLGL1, NDUFB8, UBAC1, ESRP2, AVL9, JAKMIP2, SYT5, EMILIN2, GFOD1, KLHDC8B, USP16, PSPH, POLR3GL, ARV1, HSD17B6, EHD3, STK11, YPEL5, MMP15, IQCK, USP13, PM20D1, ANKRD7, GPR180, SLC25A43, NKAIN3, ZNF625, B3GALT9, KNDC1, LYNX1, CHLSN, LMO4, POFUT4, NOL4, AMY2B, ADCYAP1R1, INAVA, HSPG2, S1PR1, REEP3, KLHL14, PRR22, BACH1, CD70, ABHD14A, MORN2, SLX4, VGLL2, TCEAL8, DLX5, CAV1, KRABD2, IFIT1, SS18, CFAP298-TCP10L, NPAS1, FKTN, NIT1, RIMS3, MIB1, ZNF93, ESRRG, IMPACT, SOX11, TRIM47, ZNF142, SFXN5, TMBIM1, CD44, NMNAT3, HAND1, SERPINB9, ALKAL1, OBI1, EFCAB5, LOC105373989, UBE2C, ZNF239, PSMD10, RRH, GALNT14, MAN2C1, CALM3, RMC1, C10orf95, EFCAB13, ATL3, TNMD, ZFP14, CHRDL1, CREBRF, NAAA, ZC3H6, NBPF8, ARHGAP20, NUDT16, FLRT3, PRKX, STXBP6, NCAM1, SPATA17, MFAP2, KIAA1614, XRCC2, SRI, F11R, ZNF219, KIAA1958, ZNF521, SCAPER, STS, SYT9, ENTREP3, TRMT61B, TMEM248, HOXB9, MYCBP2, CENPF, ATP1A3, RELL1, PAX9, DYNLT2B, SCMH1, TMEM255A, SIM2, CPM, GALNT1, KLC3, IL12A, ACSL6, CDH10, TP53I3, ARPC1B, ZNF280C, COMMD7, PPP1R1A, CNPY1, STAG3, LRRC4B, HPCAL4, SNRNP70, FCHSD1, ZNF24, FNBP4, ZNF880, HSPA1B, NANOS1, BTBD3, CCN2, ISG15, NTN1, CNTNAP2, PLEKHB1, NEURL1B, SP110, EGLN3, CEBPZOS, TMEM98, TRPS1, CAPN3, LMTK2, CLVS2, NEFM, SP9, SAXO4, ZNF433, KHK, DIS3, ZNF432, RNF43, ZNF22, TPGS2, EMC10, RNF125, CBX2, UBN2, GRID2, CALCRL, MMP17, POLR3K, H1-0, VSTM4, MLC1, MYLK, NPIPB5, FAM120B, MED25, RIPOR1, NPR1, ZNF91, EEIG2, ZNF461, ASPDH, CREB3L2, KDM7A, DHRS3, JOSD2, LRP1, ZDHHC9, PPP6R1, RAB15, N4BP2L1, RAB36, CREB3L1, ELP2, CNOT4, ILDR2, MMD, NOP9, TMEM218, SYT7, ANK3, AIFM2, ZNF670, ZNF485, TRAPPC10, RAB39A, HUS1, LDAH, A4GALT, SELENBP1, NME8, PTGFR, TFCP2L1, ZNF394, DUSP1, SLC27A2, TRIQK, TRIM62, CDH12, SEPTIN6, EPN1, FOXQ1, THBD, NTNG2, PCDH17, PSRC1, UTS2R, FGF9, HEY1, SHANK1, VCPIP1, DCDC2, ERVMER34-1, OPTN, CHST9, NR5A2, THEM6, BEX3, EHD2, PHF1, MAP3K8, NELL1, DRC2, ADAM22, PEX39, DCLK1, FANCF, CELF4, PURB, TOX2, TMTC4, ZNF682, MBD4, AXIN2, SLC37A1, RABAC1, FUNDC2, SRGAP3, B3GNT9, TAFAZZIN, PI15, PKD1, COLGALT2, SYP, NUP205, MORC4, UNCX, TFPI2, SNX4, NDUFAF7, TLE3, ST3GAL4, XCL1, ZNF114, WDR45B, FZD7, ESX1, IL15RA, TP53I11, KLHL7, CADM4, ST8SIA5, KCTD8, SEPTIN3, PLEKHM1, C8orf34, PXDN, AKR1B1, PGRMC1, KLF5, SLC10A3, COL4A5, INPP5A, BMP8A, ZNF441, PPL, DNAJC22, RASGRF2, ZKSCAN5, ZNF347, CXCL16, RBMS3, TMCC1, NEFH, CHMP3, INHBB, BCL2L12, ZNF582, LRP1B, AKT1, DEPDC4, MEGF8, DNMT3A, ZNF771, ADM, KMT2C, ZNF492, BICRAL, ARMC10, CELF2, COQ10B, HAS2, FANCM, PSMD5, CRIP3, GPCPD1, NPY, VSIG2, HOXA3, SHISA2, NRG1, ATP6V1C2, UCHL3, FAM50B, CTTNBP2, NHSL2, ERBB4, RUNDC3A, LIPG, HYOU1, RCC1L, NLRC5, CDH20, SMIM10L2B, ABR, TMEM186, RIOK3, PLTP, TOMM7, CBX8, RAPGEF2, HS3ST3B1, PALM, TPGS1, RNF207, TSPAN17, TBC1D23, SNX7, EBF3, DACH1, GALNT11, HLA-C, PRRG4, CBLN1, TPPP, AMPH, GSPT2, CBX4, SMIM10L2A, ACTMAP, MAGEC2, TIMM8A, BSN, BOLA3, OSBPL10, GPR141, ZNF850, CEBPD, MYO9A, DHCR24, SDK1, GARRE1, TRMT2B, TJP1, DCLRE1A, PDXP, SLC37A3, ANTXR1, GPR160, AKAP10, EXTL2, COL23A1, USP31, INPP4B, ALPK1, SCRN1, GDF6, LRFN1, RHPN2, ZNF783, PDIA6, UBE2Q2, ELMOD1, CD9, BICDL1, RFC2, TMEM38A, TNS3, TAMM41, EDNRB, RPS6KA5, MAGEB2, PTK2B, C18orf21, CASP8, CEP70, PPFIA1, MRPS33, GABPA, CCNQ, RPP25, NXPH1, RNF215, KMT2B, MZT1, CPXM1, QPCTL, DDI2, AHR, LAMC3, ZNF587B, SYNGR1, CD68, MEIS3, CDH2, CTTN, H3C6, GPC6, WDR86, MKX, AP5Z1, ALKBH4, MTCL2, IL13RA2, ACBD5, SPMIP5, AMBN, CLCN7, POU6F2, RPL28, HIVEP1, APBB2, SHB, RGS9BP, SMAD6, TNNI3, SPOPL, IL4R, PIERCE2, ZSWIM9, BCAT2, SLITRK5, SYNDIG1, UFSP1, CEMIP2, REPIN1, WWTR1, TTLL8, GABRA3, COBLL1, TMEM185A, ZNF507, SGK2, GAREM2, SMO, VASP, OSR2, CAV2, GOLGA4, IFT172, RPP14, ALPK3, MYO1D, BMAL1, PIEZO1, PIGX, TMEM79, GPI, FILIP1L, CAPZA2, ZNF512, PRPH, TLR6, MNMIP1, ALPL, LAMTOR2, SPOCK3, RRM2, NRGN, TRIM5, NYNRIN, TPRKB, AEN, MAST1, ICE1, PLAAT3, FXYD5, RP9, RALYL, TTC7A, KCNJ12, DPYSL5, MYBL1, DSP, FAAP24, SCHIP1, MKRN1, SFRP2, CACNA2D1, BTN3A2, KLHL29, MSANTD3-TMEFF1, PKDCC, APOBEC3C, ELOVL2, NWD2, STRIP2, HNRNPUL1, GPRIN1, PAK4, TRAPPC2B, NUDT13, TIMP1, PLA2G7, DHRS4L2, CCDC121, LUC7L, RNPC3, ZNF260, FHDC1, CASD1, HELB, EPHX2, CDH7, MAPRE3, CADM2, ST3GAL5, MAFB, SHKBP1, CMKLR1, GOLGA8H, AGPAT1, ACADM, KIF5A, HOXA6, TRIM36, NFKBIZ, H2BC5, DNASE1L2, ZNF181, TAC1, DNAAF2, SLCO3A1, TXNIP, KCTD12, KCNIP3, CHIC1, P2RX2, NR0B1, ATP6V0E2, ZDHHC22, EIPR1, DEF6, HSF1, MAMLD1, COL4A6, RPS18, DPF1, CFAP92, SGK3, C19orf81, FERMT3, ZNF430, H2BC18, VAX2, FMR1

Column: 41467_2023_39439_MOESM4_ESM.xlsx-Group_S1-VS-S3_DE_significant-GeneSymbol
Caption: To identify Wnt target genes regulated by LDB**1**  Supplementary Data 1
Genes (991): AXL, TAX1BP3, STPG2, DIRAS1, LRRK1, KLF10, SYT17, LSR, FSIP2, SDSL, SHISA2, SLC5A12, FAM194C, NR0B1, SRGAP2, PPDPF, FAM133A, FAM110B, TMEM198, ZMAT3, MAP7, CA2, WDR72, SLC10A4, COL14A1, NEFM, NPAS1, PLEKHG4B, SERP2, PATZ1, TMEM187, NT5M, CRIP3, FIBCD1, PACRG, CA8, KLK8, GALC, C3orf18, SERTM1, TKTL1, UCHL1, ITPR3, ZFPM1, NGEF, MLC1, GRIA3, GTF2IRD2B, RBM43, VSNL1, HTRA1, ZNF883, FERMT1, GATAD2B, ZIC3, SERPING1, TRIM58, EHHADH, FLI1, GRAMD2B, USH1G, SLC30A3, CA12, DPY19L2, ZBED8, LONRF2, SH3BP5L, SLC8A3, KRT5, PTGES, ZSCAN30, PREX2, MAPK10, CDH11, B2M, AMDHD1, MTHFS, DUSP2, PLPPR3, MAPK8IP2, APLP1, CSAG3, SLITRK3, MAMLD1, EPAS1, SLC44A5, IL17D, MMP25, LIPH, ZFP82, SPINT2, C5, SLC37A1, MARCHF1, MYH15, KCNV1, NYNRIN, BARX2, STRIP1, ZNF792, RTN1, RDH10, MARVELD2, LCMT2, MCF2L2, DTX3, ST6GAL2, SPACA6, LXN, BARX1, ULBP2, HOXD3, CENPVL3, RND1, PLAC1, RAB39A, CSTF3, MSTO1, BHLHE40, ZBED3, EDIL3, ZNF704, TRNP1, CEBPB, KRCC1, ADPRH, LRFN3, TAF4, SHLD1, PNMA3, APH1B, RBM47, MED7, PLIN2, LMO2, IL13RA2, BEND6, MIPEP, FUT2, TNS1, CCDC170, LRRC34, CHRDL1, SLC35D3, ARHGEF16, GABRA3, TMEM220, ZNF595, ALDH3A1, RFX6, PTPRO, MR1, CDKN1A, CAVIN1, MFAP4, LAYN, CEBPD, GABRE, GAGE2A, KCTD12, NELL2, CDH3, ZC3HAV1L, SUSD1, AKAP11, GDAP1, ANK1, MAGEA3, SEC14L5, SFRP2, LTBR, FLRT2, LYSMD1, CPB2, ARFGAP1, CLMP, DHRS12, CHRM4, PLEKHA2, PPL, ACTA2, ZNF804A, BID, MS4A15, TMEM267, AEN, CORIN, LRRC69, KCNA1, NIPAL1, RCAN2, TMEM178B, KCNA6, CCDC68, LYNX1, SMPD1, ITIH5, TGFB1, CD24, COL4A6, FAM149A, RAB3C, AMIGO2, SORBS2, EIF3E, TYMP, FRK, GRIK2, CYBRD1, SHC2, DHRS13, GSTM2, SPHK1, RPSA2, PRUNE1, FRMPD3, CSMD3, L1CAM, PPOX, CLPSL2, FGF5, FNDC1, ITGA4, ACHE, ACSF2, ALDH1A3, ZNF492, MDGA2, PLEKHA7, SLCO2A1, EBAG9, TFPI, GCNA, COL2A1, BARHL2, CD109, RELB, CPLX1, PBX1, HTATIP2, SNCB, PLPP7, DUSP5, TENM1, RSPH3, UST, PAG1, KLF12, SLC37A2, RAI2, CYP2U1, EFNA4, LAMA4, ZNF521, DAB2, DEDD, CEP15, MLH1, PINK1, ARHGAP39, DSE, GATA3, NFATC2, HLA-DQB1, ITGA11, HAS2, LIME1, MAGEC2, GRK4, QPCT, TLE2, RTEL1, REELD1, MOCS3, GNAO1, GID8, B3GALNT1, C6orf141, HAAO, IFITM1, RELL1, MGLL, GAS2L1, FRMD5, IGFBP4, DPM1, XPO4, MTMR6, ANXA1, PAX7, ANOS1, MIXL1, DLGAP3, VGLL2, EPM2A, RUBCNL, ZZZ3, SLC7A11, RPP25, GABRB3, HLA-B, STMN3, TRPM6, PPP2R2C, PTCHD1, ATP8A2, BPNT2, FGF9, CD1D, PHEX, TCFL5, PDE7B, NHLH2, NOL4, ZNF233, TLCD1, ANKEF1, PRRG4, MTSS1, TXK, TADA1, CRYL1, SELENBP1, EFNA1, ENPP2, XCL1, SEMA3G, MTG2, TXLNB, EYA1, PTX3, PROK2, CCM2, NCAM2, BRSK2, DNAH6, TSPAN11, BEND4, DNER, PCDH17, MTBP, ZNF717, BICDL2, RBP7, DOK6, PLEKHN1, GLIS3, NIBAN1, MXRA8, ANGPTL2, EPHB1, CARD6, IGSF1, RPRM, MOB3C, SDC1, ZNF548, APOBEC3B, ZNF331, GSPT2, TSHZ2, PTGFR, ABCB1, PRELID3B, TRIM56, THEM6, NOVA2, METTL24, IGFBPL1, GPC6, MCF2, PRPF40B, FHDC1, OGDHL, CHD7, EGFLAM, CRYZ, ARSJ, SYNDIG1, NKAIN3, PSMD5, GOLM2, ZCCHC12, INSIG1, TST, STK31, SCAMP5, NELL1, VILL, NABP1, RNF125, EPM2AIP1, C10orf95, SLC4A5, AMT, DCAF4L1, UCKL1, TSC22D3, IGFBP7, FUCA2, UBE2QL1, SYT3, NAPRT, CDYL2, ESRRB, IKBKG, BCHE, SLC16A4, COL9A2, RGS7BP, LOC102724813, LHFPL6, H1-0, SNX19, EDA2R, ASTN1, VPS13B, TRIM36, PDGFRA, IRAG1, COL11A1, PTH1R, TNFAIP3, FOXD3, TCEAL3, TLE4, ELL3, GRID2, SULT4A1, ARMCX6, KCNQ2, ZNF565, TMEM38A, CPM, PTPN1, RHOG, CHP2, THBS3, ENPEP, FAM174B, ADGRE2, ZNF512B, OTOGL, MEX3A, SMPDL3A, PRPF6, THEM4, SACK1G, SLC35B4, BMF, PRKCH, SCN1B, MED30, PHACTR3, GAB3, IGFLR1, NECTIN1, FHOD3, AGAP2, HERC5, PCDH9, BFSP1, VAMP8, XK, DCLK2, CAMK1G, NPR1, IL32, MEGF11, CD58, C8orf34, RASGRF2, ACSM3, SSPN, EMILIN2, PRRT2, CHMP4C, PRKCB, FUT9, HELT, HOXD12, PCDH7, EMP3, TNFAIP2, NAAA, PDE1A, LIPE, LMO3, APOE, AURKA, GPM6B, ABCG2, ZNF83, TCN2, SERPINI1, CALCB, RASSF9, AHCTF1, THBD, CABLES2, ULBP1, PROCR, ALX3, FH, FAM50B, SYK, DDN, TRIM5, COL4A5, ZBTB10, INAVA, ISM1, PXDN, AGMAT, ANXA2, SAMD9, SLCO1A2, DCPH1, PCMTD2, GSTM4, KCNK6, SHROOM2, ZNF334, IGFBP5, STAC, ZNF468, PI15, RUNX1T1, RAB31, ARNT2, RAB38, PABPC1, MT1E, PMEL, FLT3, DNAJC5, REPS2, DIRAS3, INHBB, CELF4, FPGT, B4GALNT4, XYLB, H2BC21, CFAP263, VAPB, OPTN, CHST6, FLT1, ARFRP1, DDIT4, TFB2M, ANO4, CD6, PCDH20, CPZ, NIPA1, ZFP64, ATXN1, HEY1, TMEM67, ZNF672, CDH15, PAOX, ZNF24, SNX32, MAPK13, TRIM21, L3MBTL4, CLU, SOX9, STX16, CRBN, SGCZ, EPS8L1, JCAD, NCALD, PEG10, H2AJ, YIPF7, PRR16, ACADM, DEPDC7, NUDT17, OXGR1, ETV1, LGALS3, DOCK8, CCND1, MFAP1, LCN12, MAL2, COL3A1, ZMYM5, SELENOP, ATP1A3, PIEZO2, TP53I3, HBQ1, RGL1, H2AC6, LHX4, BSCL2, ARPC1B, GBGT1, DNAJC5G, CSAG2, PARP9, VAT1L, NKX2-2, KCNS3, VAMP4, FAAH2, ASPH, ARHGEF28, DDR2, TMEM145, EPCAM, HMGCLL1, PRPF31, CNST, DIDO1, MYO15B, MRGBP, TRAPPC6A, NKX2-4, IGFL2, TMTC4, RASGEF1A, OAS3, TPGS2, MAGEA2B, NEB, ESAM, TXNIP, ZNF524, MT1F, SCN5A, KIF5C, MARVELD3, SNCAIP, ALDH8A1, EXT1, CAMKV, EPSTI1, MEIOC, GRIA1, AMIGO3, LRFN5, PCDHB2, NKX1-2, B3GALT1, PKIA, RNF6, NUDT8, FGF10, SH2D4A, IRF6, DTX3L, ACP3, ACSL6, FBXW4, GDNF, BRCA2, FRRS1L, MYO7A, SLC9A2, KCTD8, SLC2A4RG, SHF, SHANK1, TCEA2, SHISA4, FOLH1, SLC6A4, NRROS, ENY2, BEX1, PPP4R2, LBH, PRUNE2, SYBU, STARD8, NMU, TMCO4, CYBA, SCIN, QRFPR, FBXL7, SYP, KIF15, TNFRSF19, MBP, ZNF695, WIPF3, MAGEA1, NT5E, TRAM1L1, TCEANC2, HSPA1B, TEX22, ZBTB46, BHLHE22, POMC, NUF2, NFASC, C8orf48, PAX1, OTULINL, PLA2G6, LOC101929614, TOX3, CALY, FRMPD4, SS18L1, SLC22A3, TGM2, HSPA2, GJB2, RCBTB2, KCNK2, THSD1, TFPI2, LOC105373989, KIAA1328, GNG4, CPXM1, APOLD1, KCNJ4, TRIM38, TIGD1, ADAMTS5, GMPPB, IKZF2, LAMC2, ACTRT3, NRIP3, SH2D3A, LOC112268317, PLAAT3, CDH8, RARB, MMP2, ABCD2, HLA-DRB1, LAMA5, GATA2, LPL, CRYBG1, PAX2, ZNF572, INPP1, PAPSS2, PNPLA4, SP140L, ADAMTS17, CFHR3, SLCO3A1, TMEM79, DMKN, GIPR, PTBP2, SERPINB8, FZD10, TIAM2, PRAP1, GPR156, TMEM181, SAP18, FEZ1, SPMIP5, SULF1, CLCN4, CSAG1, ABCD1, GALNT13, TGFB1I1, TNFRSF10D, ORAI3, SLC46A3, OTUD6B, NUDCD1, PRRC2C, DMRTA2, NALCN, CCDC122, RUMY2, ACE, MGP, SLCO4A1, PAK3, RABGGTB, GAP43, SERPINF1, SOX30, SLFN5, RBP1, NMI, RAB32, RUNX3, ATP9A, PCYT1B, ARHGAP4, NSG1, PABPC1L, SYNM, RASSF10, VWA5A, FIBIN, ZNF397, STC2, KCND2, CFAP300, TUBA8, COL9A3, KLHDC9, RAB36, ZNF423, TUBA4A, MPZ, C1QTNF1, TLL1, MAGEA10, FAM163A, KCTD19, EPDR1, NALF2, CORO2B, NDRG4, BIVM, AKAP12, TSPAN10, NLRC5, KLF8, CACNA1G, PPP1R3C, IPO9, FSTL5, ARHGEF6, WIPI1, SLC7A5, CXCL6, PRR35, CCNDBP1, LRRTM2, SLC13A3, GNG11, ZNF76, ZNF320, ISG20L2, FRY, RPL22L1, TRPC3, SCN4B, DNAJC22, TAL1, SVIL, SLC25A43, HTRA3, GRIK3, PHF21B, WDR77, NPY5R, RIPPLY2, ZBTB8B, NPR2, CCDC160, EEF1A2, TMEM74, NAP1L2, NAP1L3, SLC39A6, UNCX, STXBP5L, BCL6B, ARNT, SERPINB9, USP44, ATOH8, GABRQ, ADAMTS7, TMEM221, TDRD7, FAM110C, HLA-DRB5, INSC, JADE2, GNG2, PWWP3B, SLC12A8, COL6A5, CBFA2T3, DEPTOR, NBPF10, ELF1, PNMA2, GARRE1, CYREN, AIFM2, FXYD5, SGK1, SQOR, IKZF3, ULBP3, ZNF284, SPATA18, PEAR1, SLITRK5, FXYD1, GJA3, CCDC181, MYOD1, CD74, TLX2, FZD1, RASAL1, COL12A1, C2CD4C, LACC1, MAMSTR, GTSF1, MYD88, ASXL3, LRRC63, TVP23A, PTGER2, ZNF726, BMP2, SACK1B, MAPDA, RNPC3, PARP4, CALHM5, FBN1, CLVS2, ALDH1A1, KCNC1, CASP8, ADCY5, HES7, SACS, MAGEA12, CACNA2D2, ZNF891, SLC17A7, MICA, CRIP2, WTIP, BSN, N4BP2L1, FBLN5, FLG, DNM3, PHGDH, PRR5L, RFTN1, NRG1, SPOCK3, TMEM170B, ERBB4, SS18, IFI30, CD44, PAPLN, PCDHGC4, SMYD3, MCTP2, FGF13, AR, LPAR6, ASPHD1, TMBIM1, STAU2, WFDC2, FOXL2NB, ZNF496, CDH7, NPY1R, PXDC1, RIOX1, FABP4, MATN3, KRABD2, NRXN1, SCN9A, EMC2, ZNF692, LSAMP, GYPC, NKX3-1, PLP2
